Paper: PMC10816225
Gene lists read by software from the paper's tables and supplementary files (Rummagene). Names were converted to human gene symbols, whatever the organism studied; row order is not kept.

Column: ijms-25-01019.nxml-Table_3-Target_Genes
Genes (13): DNMT1, SRSF1, BDH2, KLF5, EIF4EBP1, STAT1, PDCD4, FOXP3, CREB1, FAS, KLF13, IRF9, IL10
